Paper: PMC8553468
Source: Rummagene, which extracts columns of genes from supplementary tables. Genes are given as human symbols even where the study used another organism, and not in the table's order.

Column: BMRI2021-6831770.nxml--Gene
Caption: and matched corresponding targeted relationships with DEGs and DEmiRNAs to constitute DElncRNA-DEmiRNA-DEG ceRNA pairs (**Table 3**)  The DElncRNA-DEmiRNA-DEG ceRNA pairsDAG1SPNS3CHAC1PIK3R2ZDHHC18DMBT1EGLN3CASP14CDK3PPFIA4EPPK1
Genes (11): CASP14 CDK3 CHAC1 DAG1 DMBT1 EGLN3 EPPK1 PIK3R2 PPFIA4 SPNS3 ZDHHC18
